Source: Rummagene, which extracts columns of genes from supplementary tables. Genes are given as human symbols even where the study used another organism, and not in the table's order.

Genes (14): IDS, HGSNAT, GALNS, ARSK, GLB1, IDUA, HYAL1, GUSB, SGSH, NAGLU, SUMF1, GNPTAB, GNS, ARSB
Column: main.nxml-Table_1-Gene

Paper: PMC11814667
